Source: Rummagene, which extracts columns of genes from supplementary tables. Genes are given as human symbols even where the study used another organism, and not in the table's order.

Genes (21): ZNF721, MTA2, LIF, FOXC2, GADD45B, MIDN, GGNBP2, NR4A1, ZNF304, EGR3, DUSP2, JMJD6, PPRC1, SNAI1, FOS, ZC3H12A, KCP, ABCA7, EGR1, IER2, PHF23
Column: 41467_2025_56335_MOESM1_ESM.pdf-3-HGNC_Symbol

Genes (39): RPS6KB1, TTN, SORBS2, PPIP5K1, RALY, ZBTB20, TSC22D2, NCOR2, IRS2, CHD4, EFR3A, WFS1, MOB1B, YBX3, RBM6, SLC8A1, ARID5B, CCND2, ELF1, ZC3H13, PML, FOXK1, WDR11, PDE3A, GPSM1, TOM1, MACF1, MAST2, ZC3H4, LRMDA, MTOR, RPTOR, HSF1, ARVCF, ARPP21, CEBPB, BRAF, PLEKHA1, LARP1B
Column: 41467_2025_56335_MOESM3_ESM.xlsx-Supplementary_Data_1-Locus

Genes (49): MAP4K4, RPS6KA3, AKT2, MAPK1, SIK3, SLK, MYLK3, CDK7, RPS6KC1, TGFBR2, PRKD2, ROCK1, AAK1, RIOK2, PAK2, DCLK1, PDPK1, TRIM24, EIF2AK4, BRAF, RPS6KB2, MAST2, CASK, GSK3B, MET, MAPK14, STK38L, NEK9, PRKACA, PRP4K, STK10, PDGFRA, ERBB2, RPS6KB1, MAPK3, RIOK1, SIK2, MAP3K2, CAMK2D, PAK4, MAP3K3, SRPK2, ALPK3, CDK18, PAK1, MTOR, OBSCN, PAN3, TRIM28
Column: 41467_2025_56335_MOESM4_ESM.xlsx-Supplementary_Data_2-HGNC_Name

Genes (17): RPTOR, AKT1S1, LAMTOR1, PRKAA2, PRKAB2, EIF4EBP1, PRKAB1, AKT2, RPS6KB1, PRKAA1, RPS6, EIF4G1, RRAGC, MTOR, TSC2, AKT1, EIF4B
Column: 41467_2025_56335_MOESM6_ESM.xlsx-Supplementary_Data_4-Gene

Genes (113): UNC45A, MAP2, CREM, CAMTA2, APOBEC3D, RIPOR1, DNA2, BSDC1, GAPVD1, GPATCH4, MARK3, TJP1, ENOSF1, NDUFB2, PRPF40B, KMT2B, NAGK, RCBTB2, PRICKLE4, SGIP1, ADORA1, SUGP1, ZNF37A, METTL25B, PDLIM7, FOXK2, THAP6, CS, SNX21, SCLT1, PODNL1, CCNK, CARD9, SLC22A15, BCAP29, ZFAND4, CLCC1, IFT80, LMF1, RHOT1, CLHC1, MTMR2, CTC1, ABCD4, B3GALNT2, RPE, DUS3L, FLACC1, TBCD, PARPBP, UGCG, ANKFY1, MED13L, D2HGDH, SHANK1, GSN, MBTD1, AGA, SLC25A30, EMP3, ZFP62, TMCO6, SPIN1, LIG4, P4HB, BACH2, NDRG4, ZNF346, ALKBH8, MSANTD2, VEGFA, HDAC9, FBXL6, PHYHD1, TARBP2, SCML1, ZNF44, STRADA, ZC3H11A, LPP, PNPLA6, TSLIG1, POLM, KIF27, GPATCH8, ANKAR, ZBTB1, DDX55, SGCE, TPRG1, EPS8, ST7L, RPS9, NBPF26, ZNF45, EEF1D, SLC3A2, EIF2B5, SH3GLB1, SLC30A4, VWCE, MELK, GRB10, SORBS2, ZNF573, BTAF1, TPMT, MTFP1, NIT2, OGT, CEP57L1, BRCA1, GOSR2
Column: 41467_2025_56335_MOESM7_ESM.xlsx-Supplementary_Data_5-Gene_Symbol

Genes (28): EMD, GAB2, HNRNPA1, AKT2, PRKAA1, MAP1B, FLNC, PRDX6, AFDN, ARHGEF12, AKT1S1, NACA, PLEKHF2, MORC2, CEP170, STARD13, PSMF1, LMNA, DOCK7, PRKAB2, NEK9, FOXO3, TRIM28, PDCD4, ZFP36L1, TSC2, SEC16A, KHDRBS1
Column: 41467_2025_56335_MOESM9_ESM.xlsx-Figure_4a-Gene

Genes (19): PRKCB, PDPK1, PRKCD, CDK1, CDK5, MAPKAPK2, OXSR1, RPS6KA1, MAPK14, MARK2, MAPK1, MTOR, AKT1, MAPK3, PLK1, CDK6, SGK1, RPS6KB1, AURKB
Column: 41467_2025_56335_MOESM9_ESM.xlsx-Figure_5a-Kinase

Genes (10): RPS6KA1, SGK1, MAPK14, MAPK3, MAPKAPK2, AKT1, CDK1, MTOR, MAPK1, RPS6KB1
Column: 41467_2025_56335_MOESM9_ESM.xlsx-Figure_5b-Kinase

Genes (133): SRSF1, CSK, SNW1, RAI14, PRKD1, TPM1, NME7, CAPZA1, WASL, PDPK1, CSNK2B, LMNA, PHLDB2, SOD1, MORF4L1, BIN1, NR3C1, VIM, SEPTIN9, EEF1B2, FKBP15, AHNAK, ARHGAP39, JUNB, MAPK3, SEPTIN2, SNRNP70, RPS6, ZFP36L1, STK38L, RTN4, BCL2, STIP1, ARHGEF2, GNAI2, SEPTIN14, CISD3, LSM4, FRMD6, GBF1, MAP1B, SYNPO2, PPP1R12B, CLTB, RAB9A, SH3RF1, TRA2A, FN1, VAMP3, PKM, ACTB, PDLIM1, ATOX1, HGS, NUCLEOLIN, PPP1CC, AP1G1, FLNA, CIC, RPTOR, NDRG1, SMTN, ARHGAP22, SLC12A2, GTSE1, AKAP12, SYNC, CDC42EP4, PML, LYAR, FBN1, CHD4, KRAS, DCLK1, THRAP3, WASHC2C, STX4, LIMA1, GRB2, ANK2, SUMO1, TNS1, MAPK1, RBM14, SPTBN1, PPP1CA, XRCC6, ATF2, AZI2, ANLN, SEPTIN10, ANXA2, ABI2, MATR3, LMO7, ACTA1, MAPKAPK2, CDC14B, NTRK1, CFL2, CEBPB, SRRM2, KRT31, FLNC, EPB41L1, NAV2, MYL6B, ABLIM2, CRIP2, CDC42EP2, EZR, G3BP1, CRKL, AHNAK2, TRAF3, STX7, EIF4A2, PPT1, ABLIM1, AKT1S1, UBXN7, TNF, ZC3H18, NOP2, TP53BP1, TP53BP2, BAG3, AKT2, STX16, EEF1A1, MRE11, MAP2, MAP3K3
Column: 41467_2025_56335_MOESM9_ESM.xlsx-Figure_6a_-_Network-Protein_1

Genes (209): HGS, FBN1, SYNPO2, NEXN, MAPK1, CHD4, TP53BP1, LTBP1, AZI2, SEPTIN14, PML, LIMA1, PHRF1, CRKL, AHNAK2, TRIM3, AKAP12, HUWE1, SYMPK, STIP1, NAV1, EZR, LSM4, KRT31, SERBP1, H1-5, RAI14, ATP7A, MYL6B, PKM, KEAP1, TP53BP2, ATF2, INPPL1, RBM15, PPP1R12B, ATOX1, TNIK, DENND4C, VAMP3, AHNAK, GNG12, YWHAH, EPB41L1, RBM34, WASL, FKBP4, GBF1, TNS2, PHF2, STX16, CNOT12, CRIP2, ZFP36L1, PPT1, HDGFL2, NDRG1, TNRC6B, UBXN7, ANLN, STX4, SRSF2, MRE11, NTRK1, EIF4B, TNS1, SRRM2, SEPTIN2, KHDRBS1, PPP3CC, PDPK1, NOP2, FILIP1L, TRAF3, WDR44, BAG3, PHLDB2, PPP1R12A, STK38L, RASAL2, PITX2, EIF4A2, DOCK11, CFL2, SLC16A1, GRB2, JUNB, MYLK, POLK, PDCD4, RBM14, LPIN1, FERMT2, TXNIP, MATR3, SPTBN1, NAV2, VIM, RPTOR, PRKAA1, LYAR, SEPTIN4, RTN4, PPP1CA, DYNC1I2, SUMO1, ANK2, IK, TPM1, ACTB, FLNC, DNAJB4, DES, CTNND1, FKBP15, SYNC, CAV2, NME7, CSK, SNIP1, WASHC2A, RBFOX2, TNF, FOXK1, CEBPB, ANKS1A, SH3RF1, WASHC2C, LMO7, NR3C1, PDLIM1, SPAG9, SYNRG, STRN3, PPP1CC, MARCKS, PI4K2A, MAP3K3, SNW1, CAPZA1, FLNA, MAP2, ANXA2, SOD1, SEPTIN10, NUCLEOLIN, EPS15L1, ZC3H18, BIN1, DCLK1, CDC42EP4, SRSF1, G3BP1, CSNK2B, TANK, ACTA1, PDE4DIP, SRSF10, NES, NAGK, MORF4L1, MAP1B, MAP1A, LUZP4, SLC12A2, XRCC6, FN1, PACS1, USO1, MAPKAPK2, MAP4K4, RPS6, NF1, FRMD6, RAPGEF1, BCL2, SAP30BP, THRAP3, LEO1, RAB9A, DDX20, AKT2, EEF1A1, IRS2, TRA2A, ZWINT, MAPK3, STX7, ARHGAP35, KRAS, SMTN, SAFB2, MAP4, CIC, ZNRF1, SEPTIN9, PPP1R7, CLTB, RBM8A, SNRNP70, GTSE1, PRKD1, GNAI2, NOTCH3, MAD1L1, LMNA, TOP2B, STX6, EEF1B2
Column: 41467_2025_56335_MOESM9_ESM.xlsx-Figure_6a_-_Network-Protein_2

Genes (220): AZI2, AP1G1, STK38L, RASAL2, TRA2A, NUCLEOLIN, RPS6, TP53BP1, TXNIP, VIM, ATF2, PDLIM1, SH3RF1, AKT1S1, FRMD6, CDC42EP4, LMO7, THRAP3, H1-5, BCL2, ABLIM1, TPM1, LIMA1, NEXN, SNW1, SUMO1, PDPK1, RBFOX2, SMTN, STX4, DDX20, AKT2, TNIK, MAPK1, CIC, LSM4, ATOX1, TNS2, CRIP2, RBM15, ARHGEF2, TOP2B, GNAI2, AHNAK2, EIF4B, NDRG1, FBN1, NME7, MAP4K4, CAPZA1, RBM8A, TNRC6B, DCLK1, RAI14, ARHGAP39, RBM14, STX16, ANK2, EIF4A2, NR3C1, G3BP1, PPT1, IK, SEPTIN9, MYLK, LMNA, WASL, GRB2, GNG12, CSK, MARCKS, YWHAH, MAD1L1, DYNC1I2, EZR, EEF1B2, PDCD4, PI4K2A, XRCC6, PPP1R7, PML, ANKS1A, STIP1, RBM34, LPIN1, ACTA1, TRAF3, TNF, PKM, LEO1, NAGK, ANLN, FKBP4, ZNRF1, KEAP1, HGS, NES, DENND4C, SPAG9, MRE11, MYL6B, FLNA, IRS2, SNRNP70, RTN4, PPP1R12A, VAMP3, WASHC2C, UBXN7, BIN1, NAV2, CDC14B, USO1, ZWINT, CSNK2B, SYNRG, SEPTIN2, EEF1A1, MAP3K3, CNOT12, NF1, FKBP15, FLNC, SOD1, SRSF2, CHD4, CAV2, GBF1, FOXK1, AHNAK, ANXA2, PRKD1, TNS1, AKAP12, SLC12A2, FN1, TANK, CLTB, CDC42EP2, RAB9A, SEPTIN14, PPP1CC, MAP2, SEPTIN10, GTSE1, ABLIM2, TP53BP2, ABI2, ACTB, SAP30BP, INPPL1, MAPK3, LYAR, WASHC2A, DES, ARHGAP22, MAP1A, CISD3, HDGFL2, PRKAA1, PPP3CC, NAV1, CRKL, NOP2, EPB41L1, FERMT2, SYNPO2, CEBPB, LTBP1, SPTBN1, DOCK11, CFL2, NTRK1, BAG3, PITX2, KRT31, SNIP1, ARHGAP35, PPP1CA, PDE4DIP, NOTCH3, STX7, PACS1, CTNND1, WDR44, POLK, SYMPK, PHF2, PPP1R12B, SYNC, LUZP4, PHLDB2, SRSF1, MATR3, TRIM3, DNAJB4, ZC3H18, FILIP1L, RPTOR, MORF4L1, KRAS, JUNB, SERBP1, KHDRBS1, MAPKAPK2, MAP4, SEPTIN4, SRSF10, RAPGEF1, STRN3, HUWE1, SRRM2, EPS15L1, SLC16A1, PHRF1, ATP7A, SAFB2, ZFP36L1, MAP1B, STX6
Column: 41467_2025_56335_MOESM9_ESM.xlsx-Figure_6a_-_Annotation-Protein

Genes (16): AKT1S1, ACTA1, LMNA, MAPK3, THRAP3, LYAR, FLNA, ZC3H18, PKM, HDGFL2, CIC, ZFP36L1, RPS6, AKT2, MAPK1, SNRNP70
Column: 41467_2025_56335_MOESM9_ESM.xlsx-Figure_6b_-_Network-Protein_1; 41467_2025_56335_MOESM9_ESM.xlsx-Suppl_Figure_11a_-_Network-Protein_1

Genes (19): MATR3, MAPK3, LYAR, AKT2, KHDRBS1, RPS6, EIF4B, CIC, SYNC, PML, TP53BP1, RBM34, PPP1R12A, ZFP36L1, IK, HDGFL2, VAMP3, THRAP3, SNRNP70
Column: 41467_2025_56335_MOESM9_ESM.xlsx-Figure_6b_-_Network-Protein_2; 41467_2025_56335_MOESM9_ESM.xlsx-Suppl_Figure_11a_-_Network-Protein_2

Genes (26): EIF4B, FLNA, AKT1S1, LYAR, CIC, THRAP3, SYNC, AKT2, SNRNP70, MAPK1, VAMP3, MATR3, LMNA, PPP1R12A, ACTA1, RPS6, PML, PKM, RBM34, IK, HDGFL2, ZC3H18, TP53BP1, ZFP36L1, KHDRBS1, MAPK3
Column: 41467_2025_56335_MOESM9_ESM.xlsx-Figure_6b_-_Annotation-Protein; 41467_2025_56335_MOESM9_ESM.xlsx-Suppl_Figure_11a_-_Annotation-Protein

Genes (18): EIF4B, LMNA, MATR3, AKT1S1, RPS6, THRAP3, LYAR, VAMP3, TP53BP1, CIC, SNRNP70, AKT2, MAPK1, ZFP36L1, KHDRBS1, RBM34, MAPK3, HDGFL2
Column: 41467_2025_56335_MOESM9_ESM.xlsx-Figure_6c-Unnamed_0

Genes (545): CKM, CRMP1, RPS2, EEA1, ACSS2, SNX17, TMSB4X, PURB, EPB41L2, PPP1R18, HACD3, RAB1A, EHBP1L1, ANK2, TNS1, HSP90AA1, NME2, MYL9, TOMM20, DYNC1H1, HSP90B1, VCL, SUGT1, MAPK1IP1L, CARS1, HNRNPUL1, CANX, SLC16A1, RPL13, LPP, TOP1, GARS1, CDV3, SYNPO2, NUDC, AP1M1, PHLDB1, ARFGAP2, FAS, FERMT2, BTF3, TOMM22, KANK2, HSPB1, RHOC, SNRPD2, ARHGEF6, HIGD1A, LSM14A, TNNI1, ARMCX3, NEB, PTMS, TMPO, ITGB1, G3BP1, NEK9, LNPK, UBE2V1, TOM1, CKB, U2AF2, FLNB, ESYT1, NUMBL, SPTBN1, CAPZB, KHDRBS1, LDB3, SVIL, CRK, FLNA, ZRANB2, PDHA1, MVP, DPYSL2, ASMTL, STOML2, RPS3A, BASP1, MYL1, NCAM1, NAP1L4, PSMD2, CHCHD3, FAM114A1, ARHGAP1, MYH8, RAPGEF1, FASN, CPSF6, MICAL1, CYBRD1, ATP5F1B, APP, PTMA, SPATS2L, HNRNPL, KHSRP, PGK1, RAI14, HSPG2, RBM8A, ZYX, HNRNPC, CAVIN1, TFPI2, COPG1, TPD52L2, CAV2, ACTR2, RANBP1, RBMX, APRT, PML, MAP2K2, PACSIN3, CSDE1, EEF1A1, THRAP3, MARCKS, RTN4, AP2M1, EDF1, STK24, GDI2, MTDH, CAMK2D, DBN1, ATP5F1A, SERINC1, RER1, APEH, CNP, PEBP1, GFPT1, FLII, CLDN11, VDAC2, CPNE3, MYO1B, RANBP2, PPFIBP1, HSPB6, HSPA4, TNNC1, RFTN1, PPP1R12A, CKAP4, EIF4B, PALM, SEC31A, S100A16, TRIM72, TMOD3, OPTN, SET, PGRMC1, PAFAH1B2, HNRNPH3, SRRM2, ASS1, UGDH, ARHGEF2, MAP1A, PGAM1, EPN1, ATP2B1, MYH7, HNRNPH1, MYADM, SLC12A4, CAVIN2, PDLIM5, LIMA1, CSRP1, CD44, ALPL, CALD1, TAGLN, RPL27, PALM2AKAP2, ARF4, EIF4G1, NAP1L1, VAPB, FERMT3, EMILIN1, EMD, TLN2, SEL1L, DAG1, EEF1B2, OSBPL8, SLC16A2, VAT1, HNRNPDL, DST, SLC1A5, ARPP19, HDGFL2, SBDS, PDLIM1, DCLK1, STRN, TAGLN2, HNRNPD, NAGK, CTTN, ALDH1A1, GAPVD1, MPZL1, HNRNPA1, LDHA, IPO5, SYNPO2L, VASP, EIF3J, C1orf198, PLEC, RNH1, PTPN1, LUC7L2, YES1, AMPD2, ACTB, PSMA5, MOB1B, VAMP5, HMGA1, FSTL1, PCBP1, RSL1D1, IMPDH2, SORBS3, ACLY, SND1, NSUN2, PRUNE2, ATP2B4, RPS27, LRPAP1, NME1, NUCB1, NID2, PGRMC2, HNRNPK, EEF1D, MYL11, PSMD4, TPI1, VDAC3, GYS1, NUCLEOLIN, AKAP12, PXN, ARCN1, BCL2L13, MATR3, SORBS2, EIF3C, PRKDC, DDX1, EIF5B, NMD3, DDX3X, RPL24, TPM3, RPSA, DENR, TGFBI, HSPB3, HNRNPA2B1, CAPN2, MACROH2A1, ENO3, PRKAR2A, SUB1, FBLN1, TRMT10C, GAPDH, SEPTIN5, CYB5B, AP1S1, MME, MAGED2, RRAS2, ARHGDIA, PRKCA, LPAR1, CORO7, VIM, TLN1, CRIP2, ATP13A1, FXR1, CFL2, CCDC6, NONO, KLC1, ARHGAP17, SEC22B, LASP1, EIF3G, YWHAE, EIF3A, SCD, EPB41L3, PPP1R7, ITGA5, AHNAK2, CAVIN4, ADD3, CAST, DES, TNNT2, HMGN1, NAA10, TMEM179B, CTNNB1, DYNC1LI1, MAPK3, UACA, ITGB5, LMNA, COPA, MARCKSL1, HNRNPU, DCTN2, H1-3, KPNA4, FKBP3, MYO1C, EIF2S2, NACA, IGF2BP2, TRAM1, GNG12, CD248, GSS, ATP1A1, VPS18, PKM, PPA2, ALDOA, SPAG9, ACTA1, GORASP2, LAMTOR1, OBSCN, SERBP1, RPS10, SNTB2, ACSL4, CD99L2, TOR1AIP1, CAVIN3, VAMP3, SNRNP70, CAPZA2, BAG3, COPE, NOTCH2, PDLIM3, HNRNPA3, CRKL, TJP1, NIBAN2, GIT2, IARS1, TMBIM1, DSTN, CNN3, SLC16A3, YWHAZ, TTN, RPS8, USP14, TUBB, TP53BP1, IFI16, TMX1, SART3, UBA1, HYOU1, FLNC, DNAJC5, RAB6A, BCLAF1, SPTAN1, SEPTIN7, HSPB8, TALDO1, PSMD11, RAD23B, GSDME, MAPK1, SEC61B, PA2G4, MYOF, SEPTIN11, FHL2, NCBP2, PSAT1, CLTA, HDGF, S100A13, PTPN11, BET1L, TRIM28, CTNND1, ENO1, MAVS, KCTD12, DAB2, GSTP1, ARL2, NEXN, G6PD, ACTN1, MAP4K4, EPS8, UCHL3, NES, HRC, MAP4, PDLIM4, RPS6KA3, MACF1, BET1, ATP2A2, POSTN, LTBP1, PPME1, USP5, SRSF6, PEA15, STX7, STMN1, IQGAP1, HUWE1, MYBPH, TUBB2A, NUCKS1, RAD50, HSP90AB1, MXRA7, TCP1, LGALS1, TOM1L2, SEPTIN9, LMNB2, SDF4, VCP, STRAP, DYSF, BSG, SQSTM1, YBX1, EPRS1, DYNC1I2, IRGQ, ADD1, CLIC1, MYH9, HNRNPM, NOP56, VDAC1, CALU, NSFL1C, SAMHD1, C1QBP, PDIA6, RRBP1, HDLBP, SDCBP, PAICS, CCT6A, FBN1, SNX9, CTNNA1, XRCC4, EFHD2, HSPD1, STAT1, RBM25, LMNB1, MAP1B, TNC, CRYAB, GPI, AHNAK, TAF15, CAV1, BIN1, PRDX6, ACTN2, PLIN3, EEF2, S100A11, CD99, TFG, AP3D1, RPS3, LMO7, ASCC3, CFL1, DBNL, YWHAQ, INPPL1, HSD17B4, SF3B1, METAP2, RPL17, NPM1, PALLD, TGOLN2, OTUB1, PAK2, PDGFRB, AIDA, AK1, SAFB, PSMD1, ANXA5, FSCN1, FTSJ3, MYH3, CNOT12, RAB8A, ARPC1B, DDX39B, ANXA2, DTNA, CLIC4, JPT1, UGP2, LEMD2, XIRP1, CLTC, BCAS1, NUFIP2, YBX3, EML4, DYNC1LI2
Column: 41467_2025_56335_MOESM9_ESM.xlsx-Suppl_Figure_4c-Gene

Genes (1096): GNL1, KPNA6, ABI1, S100A13, AKT2, IGF2BP2, DNPEP, ABLIM3, HUWE1, H1-10, TAGLN2, SRSF7, TCP1, HYOU1, MTPN, EI24, PTPN1, LMO7, STXBP1, FAM120A, DLG1, RAPH1, MYO1C, SAFB, TOMM20, CTNNA1, CAST, RRAS, ATG9A, CUL4A, RTN1, AKT1S1, VCP, CNPY2, PALLD, RAD23A, ESYT2, SIRT2, MYL1, HMGA2, MFGE8, TPMT, MAP4K4, ACTR2, RAB3GAP1, APRT, NIBAN1, TNNI1, EIF4E, FSTL1, SRSF4, RSL1D1, TOP2B, RRAS2, LPP, FNTA, KPNA3, DENR, NFIX, HS1BP3, ALDH1A1, ITGB5, ABCF1, TAGLN, CFL1, RPS6KA3, LARP1, PACSIN1, VPS4B, SEC24B, BCAS1, GULP1, USP11, PPFIBP1, EPB41L2, MPST, DBNL, ANP32A, TP53I11, IK, CTNNB1, NOLC1, MTX3, FXR1, TRIP10, HSPA12A, LSM14A, CDV3, TRA2A, CFL2, VCAN, SRSF2, YAP1, AP2A1, EEF1G, SEPTIN7, PPP1R7, CTNNBL1, LASP1, SLC16A1, NCAM1, SLC12A4, RPL17, NRBP1, VDAC3, NUDT5, TXLNB, PGAM1, PAICS, PRKAR1A, AKAP12, AP3B1, ASAP1, CALD1, SRGAP2, ZYX, NECTIN2, CLIC4, PGM1, SEL1L, CIAPIN1, RCC1, G6PD, AGFG1, MYBBP1A, MYOM1, RANGAP1, BSG, ARHGDIA, EEA1, HNRNPC, CAMK2D, SNRNP200, PPME1, PRUNE1, SRRM2, ROCK1, SSR3, GNG5, EIF3F, MVD, SGTA, EIF2A, KCTD12, TSG101, SF3B2, MIA3, TFG, STAT3, AP2M1, SF3A3, H1-2, NOP2, DNAJC11, ERC1, HNRNPM, SCFD1, PPP1CA, LDB3, ST13, STOML2, CDH2, SNX3, LARP4, LMNB1, PLPP3, GSTP1, SGCD, BZW1, ASMTL, HECTD1, FYN, USP14, ACTBL2, CDC37, ALPL, RPL23A, MYH15, SEPTIN5, PRUNE2, ADSL, HDGF, SYAP1, EIF4G1, MPRIP, ALDOA, PPP1R2, SNRPD2, SYNC, CYB5B, PTMA, ARCN1, YWHAQ, RER1, DNAJC5, TSSC4, EIF4A2, SPART, CNP, UBAP2L, MAPK3, TGFB1I1, MICAL1, LDHA, FLNA, NASP, HTATSF1, AGPS, PELP1, BCL2L13, OCIAD1, U2AF2, SRRT, HMGA1, FERMT2, TMX2, NES, CALU, SNX9, FSCN1, LMNB2, PSMF1, NUP155, CCAR2, PUS1, HSD17B4, MYH7, MMP2, CYBRD1, FASTKD4, RBM39, APEH, TMSB4X, RAB23, DOCK7, RAB10, SCAMP2, DPM1, GSS, NCBP1, TALDO1, ARHGAP5, FKBP3, LUC7L2, DSP, MYO1B, SEC16A, FIP1L1, CKM, PDHA1, ADAR, SORT1, ENO1, SNAP23, HBS1L, BIN1, STX12, USP15, NAGK, HLA-A, KHSRP, EIF4G3, SPATS2L, PGRMC2, TBC1D23, PPP1CB, PAK2, GOPC, CD99L2, AHNAK2, CLTA, ITGA4, PPP2R5D, STRAP, MAK16, FARP1, SEPTIN2, NCBP2, RABGAP1, RBMX, PSMC3, SLK, PRKCA, SUPT6H, MAPK14, VPS4A, UTRN, PDIA6, FLNB, CAPZA2, LRP1, NME2, SEC62, DDX42, STK39, RPLP1, LRRFIP1, ACLY, MAPK1, EXOC7, NEK9, GALNT2, TOR1AIP1, EIF3J, STAU1, NIPBL, UBE2V1, PRKAB2, CNN3, CDC42BPB, EDC4, PDXDC1, MYH8, HDAC2, ATG4B, SNTB2, SPTBN1, SLC39A7, HSP90AA1, AMPD2, PPL, CKB, DCTN2, RYR1, MVP, H1-5, ENAH, RANBP1, ARHGEF1, TRA2B, SCRIB, URI1, GTPBP4, SRPRA, SNAP29, SH3GL1, MME, HMGN1, ZC3H13, PDLIM7, NUP88, SRSF6, MAPRE3, MYH10, SPTAN1, CDS2, TAOK3, EIF3C, LARP7, GPI, DYNC1LI1, G3BP2, OBSL1, STRN, PSAT1, HNRNPH1, ARMC9, S100A16, ARHGEF6, DYSF, NONO, PGRMC1, MYL12B, C1QBP, UACA, MRC2, KLC2, PKM, VIM, MDH1, MYH14, ATP13A1, TNS1, RASA1, NOP56, YWHAZ, MYH9, PPP1CC, FKBP5, TLN2, MAGED2, TRIO, YIF1B, SNW1, EPRS1, NANS, EIF3H, NDUFV3, SACS, TMEM237, OSBPL8, SEPTIN10, VAT1, PFDN4, PDLIM4, NDRG1, SLC38A2, ARF4, CSTF3, PSMD11, PACSIN3, TTN, OSTM1, LPAR1, FTH1, SEPTIN9, PSMD2, HDLBP, MYPN, PLCB3, FLII, CUL3, PEX14, MACF1, TPM3, ESYT1, EML1, BZW2, ANXA1, CCDC6, DDX21, RAI14, HSPA4, LYAR, DMD, TNNC1, PURB, VCL, RIC8A, ARHGAP23, HNRNPL, NME1, GBE1, DAPK3, NPLOC4, ACTL6A, CAV2, AP1S1, GYS1, MYH3, ARMCX3, PLIN3, PPA2, CDH11, FTSJ3, ACTC1, SNX1, TRIM72, PSMD8, TRIM28, MAP4, NAA15, RPLP0, PTK2, XIRP1, DTNA, SF3B1, RAB8B, RPL18A, GFPT1, ARFGAP3, MYL2, GSDME, MXRA7, CCZ1, OPTN, JPH2, EIF3M, CERT1, MAP7D1, SMC3, SBDS, ERGIC3, FXR2, MAP1S, UFL1, PRKRA, IRGQ, ARPC1B, DPYSL3, SET, PRPF6, PSMC1, NCK1, FHL2, CAPZA1, ARHGAP1, HNRNPA3, TBC1D9B, ATL3, MYL11, AIF1L, SNTB1, PARP4, ANK2, MAP1B, KTN1, SLC16A3, TGOLN2, PTGES3, SRSF5, XRCC4, CORO7, NFKB1, APOBEC2, MVB12A, MARCKSL1, NUDC, NEB, SLC1A4, PNPO, KHDRBS1, HRC, IARS1, EIF3G, NUMBL, NOP58, GIPC1, PEA15, PSMD3, SPAG9, RPS3, RHOC, SLC35F6, FERMT3, EEF1D, MXRA8, EPS15, PDLIM3, FAM177A1, CDC42EP1, STT3B, RPL34, ATP5F1A, ADAM10, GMPS, ADRM1, EIF3B, CANX, LMOD3, UCHL3, CLINT1, UPF1, CTNND1, EIF4B, SEC61B, TOMM70, TMPO, WASHC2A, CHP1, ACTN2, ARFIP1, PI4K2A, CDC37L1, GRSF1, IFI16, EIF4G2, RAB7A, PSMD1, SGTB, EEF1A1, SEC22B, XPO1, ALAD, DDR2, ZRANB2, FUBP3, MEF2A, RPSA, APPL1, KLHL41, HNRNPDL, GNAS, NACA, CAVIN4, MAP2K2, DNAJB4, BLVRA, PRKAR2A, AP1M1, PSMD4, STIP1, RPL30, CKAP4, PALM, UGDH, ZC3HAV1, SNX12, USP7, COPE, CAPN2, WFS1, RRBP1, SON, MAP1A, ARRB1, FHOD3, FRMPD3, TRAM1, EFTUD2, LEMD2, NAA10, CAV1, NUMA1, PARVA, HSP90B1, INPPL1, PDCD4, DYNC1LI2, CSRP1, DES, UBE2Z, IQGAP1, SUGP2, PRKDC, TCEA1, SSRP1, BASP1, INF2, RAB8A, RPL24, HNRNPA1, RAC1, MARCKS, RNF14, CUL4B, RPL27, WASF2, PAFAH1B2, SEC31A, EIF3A, TGFBI, RAP1B, VAMP5, TPI1, HNRNPA2B1, ECHDC1, TRIM54, DHX30, STMN1, ACSS2, AHNAK, CAVIN2, VDAC1, PFKP, SNX2, DNM2, CNOT12, QKI, PRKD1, YWHAE, SDCBP, UBA1, GDI2, RPL13, EPS15L1, SKP1, TAF15, SUPT16H, RRP12, PHB2, TNNT3, SIPA1, RRM2B, HSPBP1, TTC1, PALM2AKAP2, PLXNA1, IMPDH2, VAV2, ZC3H15, GNL3, USP9X, LRPAP1, OSTF1, MAPK1IP1L, SAMHD1, UBA2, WNK1, PSPC1, SH3KBP1, NUCKS1, SNX17, SYNPO2L, CD44, IGF2R, EIF5, API5, STAM, PPP1R18, PGM3, ARFGAP1, GPS1, NMD3, VPS18, PSMA5, ABCC1, PGM5, CAD, DCLK1, TUBB, S100A11, SNX18, SERINC1, DDX46, GIT2, YBX1, ROCK2, CRMP1, ACTB, RNPS1, PRPF31, SNRNP70, CD99, SLC16A2, FASN, AKR7A2, AP3D1, STK24, DNPH1, SLC12A2, NRDC, CPNE3, LRRC47, SF3A1, C11orf68, CD276, PRPF40A, SAR1A, RNH1, ARPP19, RBM25, PDCD5, TMOD3, DST, CLIP1, DDX39B, UBXN1, DCAF8, GIGYF2, ACACA, SQSTM1, TMEM230, MACROH2A1, ARFGEF2, HSPB1, TXLNA, AK1, RFTN1, TLN1, SNAPIN, ENSA, HNRNPD, MCRS1, RNPEP, VAMP3, CBX5, SND1, CAMK2G, UGP2, TBC1D15, SART3, DAB2, JPT1, KLC1, NAP1L1, DEK, ACIN1, APP, EDF1, ITGA5, DBN1, G3BP1, TTLL12, ILF3, MYBPH, ACSL3, CBX3, ANP32B, STIM1, CPSF6, STUB1, ASS1, SF1, TMX1, NAP1L4, ARHGAP17, TOM1, NUCB1, ARHGEF7, CRIP2, XRN2, LUC7L3, SETD7, NPM1, PSMG1, FAS, COL6A3, HSPB6, RBM4, LSM12, CHMP3, BTF3, STAT1, NIFK, RAB12, CTTN, ARFGAP2, ANXA2, HNRNPH3, SERBP1, NUFIP2, VAPB, PDGFRB, TOP1, GARS1, CAPZB, RPS3A, RCN1, DLGAP4, KGD4, TUBA1C, CC2D1A, HNRNPK, TJP1, RAN, CAAP1, CAVIN3, RALY, ALDH1L2, STK10, KIF2A, C1orf198, MTDH, MYO18A, ATAD1, HIGD1A, SCD, STX4, THUMPD1, PRPSAP2, EEF1B2, DHCR7, CEP170, EMD, TMBIM1, GAPVD1, RPL4, FNDC3B, ARHGEF2, DAG1, MYOF, GRWD1, SLIRP, STOM, OTUB1, BCKDK, DNAJB6, HMGCS1, PRKACA, RNF20, SVIL, PRKAA1, PPP6R3, BAG6, AAK1, RBM3, CAVIN1, YBX3, ATP1A1, HSPB8, USO1, RPL12, NMT1, ETFB, VASP, SRSF3, CLNS1A, GAPDH, FN1, FMNL1, LNPK, TBC1D5, AIDA, SRSF10, ATOX1, SDC2, USP39, TP53BP1, DDX24, ITGB1, PBXIP1, RANBP2, EPS8, ITGAV, GTF2I, RTN4, TMX4, HP1BP3, MATR3, HNRNPUL1, ZNF326, COASY, EFHD2, RPS20, PNPLA6, ADD1, PDLIM5, TOM1L2, WDR77, EIF3L, STX7, EHBP1L1, EIF5B, ATXN2L, DYNC1I2, NEMF, PLS3, SRSF1, PBDC1, PHLDB1, DNAJC2, FUNDC2, MTOR, IPO5, TOMM22, LAMTOR1, PML, NIBAN2, PRKACB, ARL2, SSB, TRIM25, ACSL4, HSPG2, GOLPH3, NSFL1C, RBM12, PPP1R12A, DDX17, PEBP1, HSPB3, PTPN23, CHCHD3, SUGT1, BAG3, LGALS1, USP5, PLEC, SYNE1, GORASP2, CLTC, NUDT9, TNS3, OBSCN, WDR44, LMNA, KPNA4, CDK11B, CARD19, PSMA3, STRIP1, PLCD1, NUP160, COPG1, WASHC4, UBXN6, DPYSL2, PPP2R5E, CRKL, HSPD1, SERPINC1, RETREG3, OXSR1, SDF4, UBR4, RPS6, PAXX, HM13, BRAF, MTCH1, LIMA1, DYNC1H1, DDX1, EMC4, H1-4, CAP2, PGM2, SCAMP3, METAP2, ANXA5, BCLAF1, TRMT10C, PCBP1, MAN2A1, MAVS, PAWR, MYADM, DSTN, HNRNPU, HSP90AB1, FAM114A1, MOB1B, NEXN, SEC63, ANTXR1, MRPS16, OSBP, PACSIN2, FBL, SYNPO2, CDH15, EPB41L3, PDLIM1, RBM8A, AKT1, AIFM1, LAS1L, ASCC3, HDGFL2, ATL2, CCDC80, ACTN4, TNNT2, CLASP1, RABEP2, CCT6A, RAB1A, SLC1A5, ATP5F1B, EML4, CPNE1, KANK2, SEPTIN11, COPA, THRAP3, LIMCH1, TRIOBP, EXOC2, PRP4K, TPR, HNRNPUL2, SUB1, ATP2B4, RBM14, FLNC, DKC1, RPS2, CKAP5, PURA, TPD52L2, NSUN2, PA2G4, SRSF9, SUN2, EEF2, CRYAB, CLIC1, CCNY, CASQ2, RPL21, H1-3, ILF2, RTN3, RPS27, DDX3X, EIF2B5, FBN1, SEC23IP, PXN, HACD3, VAMP7, SKIC2, NUCB2, GNG12, SH3BP4, GBF1, PTMS, EIF2S2, CRK, RAD23B, PRDX6, RPS8, PDAP1, EMILIN1, PNN, NUCLEOLIN, PAPOLA, ARPP21, CTPS1, COPB2, GOLGA5, SORBS3, PGK1, EHD2, RPS10
Column: 41467_2025_56335_MOESM9_ESM.xlsx-Suppl_Figure_4d-Gene

Paper: PMC11821911
